Paper: PMC10316740
Source: Rummagene, which extracts columns of genes from supplementary tables. Genes are given as human symbols even where the study used another organism, and not in the table's order.

Column: KEPI_18_2230662.nxml--Genes; KEPI_18_2230662.pdf-2-Genes
Caption: Supplementary Table S5. The top 10 upregulated genes and downregulated genes are listed in **Table 4**  Top 10 signiﬁcantly upregulated and downregulated genes (BLACK vs. WHITE)TCL1AZAR1MCP-3SIX15S_rRNASYCP1KNG1AQP5FOXA3CAPN14TYRP1SLC45A2TSPAN10MLANATRPM1PMELTYRUNC13ASNAP91KCNJ13
Genes (12): ADAMTS1, CCL7, CSPG4, DENND2B, GAB2, MAML2, MAP1B, SLC45A2, TCL1A, TYR, TYRP1, ZAR1

Column: KEPI_18_2230662.nxml--Gene; KEPI_18_2230662.pdf-4-Gene
Genes (20): ABL1, ANKRD40, ARL4A, BAG5, CIC, CLEC14A, CREBZF, CSPG4, CTIF, DENND2B, ICE1, ITPKC, MAML2, OTUD1, PLEKHM3, SH3PXD2B, TENM4, TNRC6C, TRIM52, UQCC3

Column: KEPI_18_2230662.nxml--Gene_name; KEPI_18_2230662.pdf-5-Gene_name
Genes (19): AQP5, CAPN14, CCL7, FOXA3, KCNJ13, KNG1, MLANA, PMEL, SIX1, SLC45A2, SNAP91, SYCP1, TCL1A, TRPM1, TSPAN10, TYR, TYRP1, UNC13A, ZAR1
